Paper: PMC11222671
Gene lists read by software from the paper's tables and supplementary files (Rummagene). Names were converted to human gene symbols, whatever the organism studied; row order is not kept.

Column: fendo-15-1387133.nxml-Table_2-Gene_of_interest
Genes (6): CYP11B1, CYP11B2, CYP17A1, HSD3B2, CYP19A1, CYP21A2

Column: DataSheet_1.docx-0-Gene_of_interest
Genes (7): HSD3B2, CYP17A1, CYP21A2, ACTB, CYP19A1, CYP11B1, CYP11B2

Column: DataSheet_1.docx-1-BPA; DataSheet_1.docx-2-BPF; DataSheet_1.docx-3-BPS; DataSheet_1.docx-4-BPmix
Genes (8): HSD3B2, CYP11B2, CYP21A2, CYP11B1, SULT2A1, CYP17A1, CYP19A1, HSD17B3
